Paper: PMC9263655 (part 1 of 3)
Gene lists read by software from the paper's tables and supplementary files (Rummagene). Names were converted to human gene symbols, whatever the organism studied; row order is not kept.

Column: mmc4.xlsx-LINC00623-Prediction_catRAPID; mmc3.xlsx-LINC00623-Prediction_catRAPID
Caption: Supplementary data 4
Genes (492): UGGT1 ZC3H13 DISP3 MSH6 MET VPS8 FAM135A ABCA5 TRIM52 EID1 MTUS2 NUP160 ZFYVE9 PRG4 TNR ARID3C ARHGAP35 CROCC2 ATAD2B TRAPPC8 SPAG9 SUPT5H PRAG1 CC2D2A EFCAB5 HNRNPM ZNF142 NPHP4 CECR2 TNIK ARID4B CHGA ADGB PHLDB1 POGZ PTCH1 VGF SAMD9L SETD1B CCDC180 TSPOAP1 HSPA2 ASXL2 SYNJ1 ATP10A KNDC1 CNTLN BLTP3A FHOD3 PLCH2 TEX14 SLIT1 BIVM-ERCC5 SUPT6H SPATA31A6 NALCN TOP2A CEP162 DCAF8L2 CDC42BPG SIPA1L2 COL17A1 ABCC10 SPATA31E1 TET3 POLR1A DISP1 DAPK1 YEATS2 FAM50A UNC13A DHX29 SLC26A8 SYNM ABCA8 PTPRK RIMS1 IQSEC2 PTPN23 ADGRL3 ADGRF5 PIK3R4 TSPY10 C19orf44 BLTP3B KIF14 PABPN1 CFAP74 SYNJ2 MLH3 HECW2 ACIN1 CFTR SCAPER SKIC3 RGS17 TECPR2 INO80 RAB3GAP2 ANKRD50 CADPS RB1CC1 SENP3 RBM33 RIMBP3B DIP2B HSPA1L CUX1 ABCA9 AQR ITGAE ALK TIAM1 ARHGAP23 RIMBP3C CDK13 TMEM131L ZMYM4 BCAN EEA1 KIF13A NRXN3 FGD5 RUSC2 MPHOSPH9 P3H3 KANK4 FBLN2 LMTK2 NPM1 PLEKHD1 DIP2A SLAIN2 RICTOR IGF1R PNPLA6 CCDC144A RPRD2 HNRNPUL2 RERE IFT140 CEMIP2 ZNF335 CFAP43 LTBP4 AGL CHD1 TOM1 PPRC1 ARAP1 KIAA0586 SETD5 PLEKHG1 PREX1 AMOTL2 AFAP1 SMARCA4 TSPY4 FANCD2 DIP2C PKD2 IDI1 MAPKBP1 GRIN2B HMGXB3 MROH2A DEPDC5 ZNF326 CD109 SNAPC4 KATNIP EFCAB6 ERICH3 CCDC141 SIGLEC1 DUOX2 IQGAP1 ABCC2 KIF15 KIF21B CFAP65 NEURL4 CEP170B PTPRM NUP155 DNAJC5 SHROOM4 SYCP2 IQGAP2 UBAP1L ASXL1 FMN2 MST1R CLTC SLC52A1 ABCC8 MLEC RPGRIP1L HECW1 NCOA1 FBXO31 CERK PBRM1 FAM9A SCRIB SPATA31D1 GGT6 DNMBP NOS1 WASHC2C DENND4B NISCH MRC2 C1orf167 LRRC59 DCAF1 SCAF1 TRPM2 ABCC9 UACA MED14 ATF3 NACAD CAMSAP1 AKNA TMEM94 MAST1 ITSN2 CARMIL1 CAMSAP2 MROH2B CUL7 ZMYM3 RRBP1 UBR1 SETBP1 IQGAP3 PPARGC1B PEG3 NCAPD3 ZNF644 NRXN1 GOLGA3 LMTK3 TOP2B KIF21A ABCA10 SHPRH CCNB3 MYO5C AHDC1 ZNF772 TRH DNAJC5B NLRP1 SHOC1 CCDC88B NCOA2 TTBK1 RAPGEF6 TXNDC2 EHMT2 DMRT2 NAIP MTCL2 PLB1 KCNH8 KIF3B CASKIN1 WDR97 SMARCA2 MROH1 ROBO1 ATP1B4 ANKRD30B ABCC1 PROSER2 CHMP7 RAPGEF2 CDC42BPB ARMH4 COL22A1 PPP6R1 PHLPP1 CEP170 RAD54L2 PHF23 LRPPRC ERCC6L2 PPL NPAT CFDP1 DCC LRRC7 MAGI1 NUP153 MYOM3 FYCO1 ARHGEF40 HDGF A2M TDRD9 PLPPR3 MIA2 NWD1 CPS1 UGGT2 CCDC18 URB2 KDM5C ABCC5 BCORL1 GLI2 CLTCL1 PTPRG EIF2AK4 DRC8 GRIN2A A2ML1 FBXO41 GEMIN5 ROBO2 ABCA6 SAMD9 LRRC9 KANK1 ARHGAP31 NEXMIF FANCA SHANK2 MYT1L WRN POTEA MYO5B ARAP3 PPP1R15A PLEKHH2 PIK3C2G PIK3C2B LAMC1 IFT172 BRINP3 PCF11 GRWD1 KIF27 OSCAR FAM135B CLASP1 TRIM41 SPHKAP TCOF1 CEP164 DIPK1C ABCF1 SHROOM2 AEBP2 APLP2 PLA2R1 NKTR CEP152 CHIC2 CADPS2 CLIP1 TBX22 EIF4G3 ANKLE2 HFM1 ATP10B BAZ1A SETD1A MEX3C ADGRB3 ZNF777 UNC13B ZNF518A XRN1 FHAD1 ROCK1 GPATCH8 PRDM15 FRMPD1 PZP BICRA DDX17 BTBD8 THOC2 CARMIL2 LAMC3 TARBP1 PREX2 ADGRL1 FMN1 PRX STRC ABCC3 MAGI2 FOXD1 ADAMTSL3 MBD5 ESF1 TUT4 POLA1 ERCC6 C3 DNMT1 WIZ UBTF PRDM2 RSPH4A KDM5A ARHGEF5 ARHGAP5 RSF1 SLC4A1AP VWDE PIP4K2B ILDR1 KDM6B NES CHD2 KDM5D CYB5R5 SCAF11 WDR7 NHSL1 WDR62 ATP7A MAGI3 CTTNBP2 ZFYVE16 ADGRL2 MYOM2 ILDR2 EIF4G1 DROSHA NUTM2D RIMS2 JPH4 CDC42BPA JCAD MAP3K4 ERBIN MAP3K1 LRRIQ1 ARHGEF12 RNF17 COL16A1 ADCY10 ZNF608 KCNA6 CSRNP3 KIDINS220 CHIC1 STAG3 MED1 LTK ADAMTS12 KDM5B MYO15B PLXNC1 TOPBP1 ADAMTS13 PTPRU GCC2 ARHGEF11 XIRP1 MADD CUX2 KIF1B RAPGEF3 KDM4F CDK11A MYO3A BAZ1B CEBPA SOCS7 TRO LRP6 EHBP1L1 FGD6 PDS5B NEO1 NCKAP5L TUT7 RANGAP1 NCOA3 THEMIS GAPVD1 ANKRD30A RIMBP3 PTPRT EPRS1

Column: mmc4.xlsx-AL078623_1-Prediction_catRAPID
Caption: Supplementary data 4
Genes (490): DIP2B CDC42BPA ADGRL1 ARID4B ABCA8 PREX2 BAZ1B DCAF8L1 CEP164 CCDC18 C1QBP PPP4R3C ABCC2 KCNH8 PELP1 NLRP1 MLH3 FOXD4L1 DHX29 EHMT2 PHF23 ARX FRMPD1 NAIP EIF5B SNAPC4 DNAJC5B WRN TRIM41 ZNF219 ARHGAP5 ABCA5 WASHC2C DNMT1 CCDC141 CEBPA GEMIN5 POLA1 PLCH2 CHD1 UGGT2 CLSPN SHOC1 CEP170 DISP1 ZNF644 EIF4G3 MROH1 WDR7 KANK1 NUP160 RAD54L2 ANP32E COL17A1 ANKRD30A ABCC9 EFCAB6 SLC4A1AP POTEM GOLGA3 CASKIN1 A2ML1 TNR NCOA2 TCOF1 SUPT5H DSG3 CFDP1 MIA2 SAMD9 ZNF608 PTPN23 NES PLCD3 ERBIN KIF15 DENND4B NOS1 RB1CC1 TRIM52 TUT7 CACNB1 RIMBP3B DEPDC5 KDM2A PLEKHH2 BCL11A BAZ1A MAP3K1 NPAT MLEC TSPOAP1 RPRD2 POTEG ZEB1 IFT172 ABCC5 CHRDL2 ATP7A PLPPR3 GLI2 NCBP3 ABCC10 FMN1 MAP3K4 ITGAE FGD6 SPDYE1 DCAF8L2 PLSCR2 PODXL2 L3MBTL2 DCAF1 SCRIB SLC52A1 OTUD5 RICTOR HFM1 ERCC6 DRC8 MYO15B P3H3 CAPN15 FKBP8 NEUROD1 HOXD11 CLASP1 MROH2A GABBR2 PPRC1 CYB5R5 TUT4 RIMBP3C C3 PABPN1 ARID3C PLB1 PKD2 HNRNPUL2 MAPKBP1 MADD DNMBP ABCC1 THOC2 PHLDB1 HECW1 SYNJ2 BCORL1 ZBTB47 MYT1L DROSHA PTPRG ARHGEF11 CHIC1 WIZ PCGF6 CC2D2A CLEC11A RAB3GAP2 LMTK2 MYO5C RNF39 TRO YEATS2 CEP152 GGT6 NUP155 KDM5A CCDC144A KDM4F CCER1 CUX1 DIP2C MBD5 SUPT6H SYNM TRH TONSL ZNF518A RAPGEF6 KLHL34 AKT1S1 FHOD3 CHMP7 MAGI1 ZNF777 ERICH3 CFAP74 SMARCA2 ATAD2B KIDINS220 ADGRL2 PITPNM1 TOPBP1 RAPGEF3 PPP6R1 MAGI2 CAMSAP1 ANKRD30B TARBP1 GPATCH8 ACIN1 UBR1 ABCB7 ASXL2 HECW2 SLC24A1 CROCC2 TOP2B ATF5 EPRS1 KDM6B ZNF692 BIVM-ERCC5 CARMIL1 NUP153 DAXX ADAMTSL3 NCAPD3 PIK3C2B CTTNBP2 SIGLEC1 SPDYE6 CNTLN KIF21B EEA1 MROH2B PBRM1 CARMIL2 INO80 SETD1B PRKAR2A ATP10A SPATA31E1 IFT140 ABCA6 VASP POTEH RIMBP3 PRKCSH GRWD1 MYT1 PEG3 ABCC3 SPAG9 CSRNP3 SPDYE2 FANCA ARAP3 PZP PCDH10 AFAP1 DHX57 HNRNPM TSPY10 PRDM15 SCAF1 CCDC180 ADRA2B YTHDC1 PLA2R1 PIP4P2 SAMD9L CHIC2 FARP1 ZFYVE16 POTEI PROM2 HMGXB3 CEP170B CLIP1 NISCH ADAMTS12 KIF1B IQGAP2 DNAJC5 APLP2 EFCAB5 CFAP65 SPINK5 FAM135A ATP1B4 KIF27 FAM50A GAPVD1 BLTP3B ANKRD50 MTCL2 MAPK8IP2 SYCP2 KIF3B AQR IDI1 LRRIQ1 ZMYM4 AMER1 CHGA KDM5C URB2 POGZ CCDC88B PRG4 MRC2 PTPRM FBXO3 MIER1 ARHGEF40 LHX8 SIN3A TIAM1 CDK13 SHROOM4 PRDM2 CD109 PRR29 NEFL SPATA31D1 STAG3 PTPRK AGL ABCC8 LRRC9 PIAS4 ZNF326 CUX2 UNC13B PREX1 PDS5B OSCAR RERE UACA MTUS2 KDM5B SHROOM2 BLTP3A EHBP1L1 CECR2 PTPRT UTP25 FBXO31 JPH4 FBLN2 MPHOSPH9 ZC3H13 RSF1 ABCA10 KANK4 IGF1R PLEKHD1 DIPK1C FAM9A CFTR KATNIP ZBTB12 VPS8 KDM5D TOP2A CADPS ZMYM3 SPDYE2B CLTC HOMEZ ARHGAP35 SLC4A2 RNF17 PLEKHG5 RANGAP1 MYCN ITSN2 C19orf67 TMEM131L RIMS1 PPARGC1B IQGAP3 AEBP2 ARAP1 SETD5 MAGI3 HAX1 KIAA0586 SPDYE4 WDR62 ERICH6 ADGB CLTCL1 EIF4G1 GTF3C3 FANCD2 TRPM2 TTBK1 BTBD8 RSPH4A TSPY4 ZBTB22 RGL3 SSUH2 CHADL SPHKAP FHAD1 GRIN2A MYOM3 ROCK1 LAMC3 MAST1 ARHGEF5 NEO1 UGGT1 FYCO1 TDRD9 MSH5 CFAP43 PRX SENP3 ADCY10 ZNF142 BICRA FGD5 SMARCA4 ADGRB3 SHANK2 CUL7 CREBZF DAPK1 FOXD1 CDK11A TRAPPC8 RNF216 CEP162 KIF14 GCC2 TET3 NCOA1 CDC42BPB POLA2 ARHGAP31 DUOX2 NEURL4 TRIM26 HRC KIF13A CCNB3 NPM3 A2M WDR97 DCAF11 EVX2 SCAPER NUTM2D ZNF316 RUSC2 KCNA4 PLXNC1 PCF11 SYNJ1 TNIK ABCA9 GRIN2B UNC13A EIF2AK4 FXR2 TEX14 ATP10B ERCC6L2 KIF21A REM2 SKIC3 MYO3A POTED AKNA ESF1 VWDE NACAD PPL RBM42 SP7 CNKSR2 UBE2Q2 MYO5B CAMSAP2 RTN4 CENPB RRBP1 NPM1 ARHGEF12 TIMELESS DMRT2 UBTF RAPGEF2 SAMD1 NEXMIF

Column: mmc4.xlsx-AC004941_1-Prediction_catRAPID
Caption: Supplementary data 4
Genes (492): STAG3 ARAP3 ZNF518A OSCAR HECW2 DHX29 ADGRL1 CARD14 SLC4A1AP ATP10A SYNM DNMT1 ADCY10 UGGT1 FANCD2 PLCH2 TESK2 MYOM2 EIF4G1 CEP162 EHBP1L1 PLEKHD1 MAGI1 SCAF11 KIF21B TNR GRIN2B AQR CYB5R5 SYNJ2 CECR2 POLR1A MAP3K1 PHF23 RRBP1 SETD5 MROH2A TRO RB1CC1 LAMC3 ABCC10 NACAD NEFL KANK1 HRC ROCK2 KDM5D RAPGEF2 ABCA5 MPHOSPH9 DNAJC5B SUGP2 SYCP2 CTTNBP2 MROH2B CCDC144A CHD1 AFAP1 RANGAP1 CNGB1 IFT140 LRRC9 CCDC141 FBLN1 PRG4 POGK KNSTRN NUP155 ANKRD30A IQGAP2 PPP1R15A MYOM3 ADGRB3 TMC1 HNRNPUL2 SOX12 NOS1 CLIP1 CC2D2A CROCC2 TIMELESS PTPN23 ANKRD30B NCAPD3 JPH4 MAPKBP1 MAST1 CDCA8 LTK ADGRL2 FHOD3 SCAF1 GOLGA3 CABP2 AKNA CFAP65 NLRP13 CARD11 NPM1 ZNF777 UNC13B WASHC2C ADGB TNNT2 BIVM-ERCC5 ITGAE MYBBP1A ABCC5 ATP10B SRPK2 USP47 SPATA31E1 YTHDC1 ATP7A MBD5 CUL7 MINK1 KIF15 MRC2 CCDC184 MTUS2 ZFYVE16 POGZ MAGI2 BAZ1B ABCA9 RIMBP3C PLEKHG5 CDK13 ASXL2 SCAPER RPRD2 IRX6 PIK3C2G ROCK1 GLI2 DISP1 ST20-MTHFS DROSHA CCDC7 TDRD9 DIP2B CUX1 PBRM1 THOC2 KDM5C VGF WASHC2A TRPM2 GTF3C3 PHLDB1 TSPY4 ARHGAP5 DUOX2 MADD TSPY10 BICRA BCL11A CADPS ARHGEF5 ERCC6 GEMIN5 PABPN1 DCAF1 FAM9B DCAF11 RIMS2 PLA2R1 UTP25 AEBP2 ZMYM4 ERICH3 CEBPA SLC26A8 URB2 MLEC FBLN2 TIAM1 CCNB3 STK26 CFTR TRAK1 ABCA10 ARHGAP31 SUPT16H CDC42BPA ADAMTS8 PPP2R1A TOP2A FMN1 HNRNPM DEPDC5 PTPRK RNF17 ERBIN NBPF1 UACA SUPT6H CFDP1 CPAP FHAD1 APLP2 ANKRD50 HSPA5 MYO15B NUP153 SMARCA4 CCDC180 IQGAP3 SAFB2 PANK3 TMF1 IDI1 BCORL1 CFAP43 CLTC MTCL2 SHOC1 CDC42BPB GGT6 MYO5B ARHGEF11 IGF1R VPS8 PREX2 SLC52A1 KIF14 TUT7 SYNJ1 ERCC6L2 ARID4B NCKAP5L DIPK1C TCOF1 PEG3 RAD54L2 EIF4G3 MORC1 KDM5A KDM5B SENP3 CHIC1 L3MBTL2 NISCH SALL2 CSRNP3 KIF21A RICTOR YEATS2 RIMBP3B SLC12A5 ABCC8 NUTM2F GRWD1 SPAG9 ARAP1 SMARCA2 MYT1L PLB1 UBTF FAM9A NEXMIF P3H3 PLPPR3 ZNF142 ADGRF5 NUTM2D CARMIL1 CHMP7 CHIC2 TET3 DRC8 POLA1 DIP2C NCOA2 MROH1 KCNH8 TTBK1 ARHGEF12 SKIC3 TMEM132E NBPF8 KIF3B GPRASP1 DISP3 AMER1 ARHGAP35 EIF3A LRRIQ1 PCF11 UNC13A CD109 CCDC88B SAMD9L PRDM15 SCRIB NEURL4 WRN ARHGEF40 FRMPD1 KIF7 STAC3 CENPB PNISR NEUROD2 KIF13A PLXNC1 ZNF326 SPHKAP KIAA0586 PIK3C2B DAPK1 CABP1 PPP6R1 NES TRPM1 HMGXB3 AGL FYCO1 KANK4 MAP3K4 EIF2AK4 GRIN2A PKD2 ATAD2B NPAT UGGT2 FGD5 PLEKHH2 MLH3 SIN3A RALBP1 DENND4B ATP1B4 FOXD1 TARBP1 CLASP1 MYO5C ESF1 HIRIP3 ADAMTS12 SUPT5H DHX57 RALGAPB PREX1 CCER1 LMTK2 EEA1 GGNBP2 PDS5B ITSN2 GPATCH8 TRAPPC8 PPM1G ABCA8 BLTP3B ADRA2B SHROOM2 CFAP70 ZC3H13 CLSPN ARID3C SHANK2 ABCC2 FAM50A NEUROD1 CARMIL2 COL17A1 SIGLEC1 EVC2 CAMSAP1 PTPRT BAZ1A TRIM41 ABCC3 TSPOAP1 DCAF8L2 GCC2 FAM135A DDX10 FGD6 TEX14 TRH ABCC9 KIF27 KDM6B ABCC1 ZEB1 NAIP EHMT2 ABCA6 MIER1 PZP RAPGEF3 TONSL DNMBP FANCA HFM1 TXNDC2 KATNIP MYT1 KTN1 PRX RGL3 TOPBP1 A2M CEP152 KDM2A RIMBP3 WAPL CLTCL1 EIF4G2 PLEKHH1 HECW1 CEP170 EPRS1 CC2D1B TNIK CDK19 ACIN1 ZNF608 CCER2 ZMYM3 FBXO31 FKBP8 MIA2 PELP1 WIZ EFCAB5 MAGI3 RSF1 CASKIN1 ZFTA NEO1 CCDC146 INO80 WDR7 RSPH4A PCGF6 BTBD8 POLR3GL BLTP3A NCOA1 GAPVD1 CHGA RPGRIP1L PRAG1 KCNA4 EFCAB6 ZNF644 CAMSAP2 TUT4 WDR43 PPARGC1B ZNF316 VWDE CDK11A RBM33 RAPGEF6 PER1 WDR62 RERE NUP160 PPRC1 TOP2B WDR97 MRS2 CNTLN SAMD9 PRKRIP1 CEP164 RAB3GAP2 CFAP74 SLC24A1 SHROOM4 CCDC18 ADAMTSL3 PRAM1 HNRNPU ANP32E TRIM26 TRIM52 PRDM2 SNAPC4 BCAN PTPRG KIDINS220 DNAJC5 C14orf93 KIF1B CUX2 RUSC2

Column: mmc4.xlsx-AC068831_3-Prediction_catRAPID
Caption: Supplementary data 4
Genes (492): NCOA2 CCDC7 FAM9A TARBP1 PREX2 RIMBP3 POGK CFAP65 CHGA DNAJC5 DCAF11 FAM50A ARHGEF12 MAGI2 ABCC3 RALBP1 PLB1 CFAP43 P3H3 ZC3H13 ZNF326 LAMC3 POLR3GL TSPY10 KIF15 ARID4B GPRASP1 WIZ PABPN1 ZNF142 SLIT1 ITSN2 UBR1 EPRS1 ZFTA ABCA9 MLH3 UGGT2 TONSL BICRA PIK3C2G NES ADGRL2 PTPRM SETBP1 UTP25 NUP153 KIF7 DHX57 EIF4G3 DNMBP SAMD9 WASHC2C MAP3K4 MET C3 PTPRK DEPDC5 ZFYVE9 YTHDC2 ADCY10 KIF13A C14orf93 SHANK2 MAST1 SCAF11 CCDC141 CARMIL2 RIMBP3B OSCAR GRIN2A CECR2 USP47 ZNF608 SYNM MYT1 KNSTRN AEBP2 ABCC9 ATP10B HDGF ABCC5 SAMD9L ZMYM3 ROCK1 DNMT1 FRMPD1 PRDM2 CCDC88B CEBPA CAMSAP1 ARHGEF5 LRPPRC KIF27 CENPB TOP2B HECW1 TSPY4 FMN1 CAMSAP2 ADAMTS12 CFAP74 SHROOM2 CTTNBP2 EIF4G2 GGT6 CDK11A WASHC2A BTBD8 TTBK1 PREX1 SHOC1 TMF1 RPGRIP1L SMARCA4 NAIP VPS8 GAPVD1 RICTOR SCAPER MROH2A GEMIN5 MYT1L POLR1A BLTP3B MIER1 SPAG9 ADGRB1 NUP155 ABCF1 RB1CC1 MYO15B SLC52A1 RERE PBRM1 TRAK1 SLC24A1 RIMBP3C DISP1 RALGAPB IQGAP3 CCNB3 ATP1B4 UGGT1 KDM5B EFCAB6 ROCK2 FOXD1 CEMIP2 ARHGEF40 WRN KCNH8 FAM135A RAD54L2 ALK CARD11 KDM5C MAGI1 ARAP1 RAPGEF6 ACIN1 DROSHA NEUROD1 YEATS2 STAG3 PLCH2 PRAM1 NLRP1 CCER1 KIDINS220 IFT172 TOP2A EEA1 ADGRB3 HIRIP3 CASKIN1 NUTM2D AGL TCOF1 RIMS1 KNDC1 ZMYM4 KDM6B PELP1 NCOA1 MAGI3 ARHGEF28 MTCL2 MYO5C APLP2 ABCC2 GPATCH8 NEO1 FGD6 CCER2 WDR97 DRC8 SENP3 DUOX2 IFT140 PPP6R1 MLEC LRRIQ1 TRIM26 UBTF FHAD1 BAZ1B NCAPD3 MYO3A CNGB1 ZNF777 FHOD3 DISP3 DIPK1C TUT7 SPATA31D1 DHX29 SETD5 FGD5 TET3 SPATA31E1 CD109 DIP2B HNRNPM TRH SETD1A KIF14 MAP3K1 ARHGAP31 CEP164 L3MBTL2 TXNDC2 PDS5B TRO DCAF8L2 PEG3 ANKRD30B KIAA1210 VWDE VGF HRC ADGRF5 ERICH3 YTHDC1 MBD5 MROH1 GOLGA3 PCF11 AKNA KATNIP RGL3 CPAP NEXMIF ABCC10 BAZ1A ERCC6L2 ERBIN CNTLN ADGRL1 CADPS KDM5A ABCA8 PHLDB1 CDC42BPB RSPH4A CUX2 CCDC144A JPH4 MADD TRAPPC8 NRXN1 MYO5B POGZ CCDC184 AFAP1 ZEB1 ZNF644 ITGAE PLPPR3 NACAD UNC13B ABCA6 CLSPN PTPN23 NRXN3 UNC13A PIK3C2B CEP162 ADAMTSL3 MYOM2 KANK4 PRKRIP1 SYNJ1 CFDP1 FANCD2 DAPK1 CARMIL1 PCGF6 RSF1 MIA2 NEURL4 RUSC2 PZP TOPBP1 FBXO31 TRPM1 NBPF8 KIF21A ANKRD50 ZNF518A ABCA5 MYOM3 PER1 KANK1 LTK TRIM52 TUT4 FANCA ABCC8 IQGAP1 PANK3 HMGXB3 MYBBP1A PRG4 CUX1 DCAF1 TRPM2 SIGLEC1 KIF1B PLA2R1 ZNF316 URB2 IQGAP2 PLEKHD1 PARD3 NUP160 INO80 RAB3GAP2 AQR PPP1R15A PLEKHH2 TMEM132E THOC2 SCAF1 DLC1 SHROOM4 FBLN2 ST20-MTHFS RIMS2 GRWD1 CHD1 MROH2B RPRD2 PLEKHG1 TMEM131L COL17A1 A2ML1 BCORL1 TESK2 CC2D2A PLXNC1 ESF1 GTF3C3 PUS7 MAPKBP1 RRBP1 KIF3B ARID3C HSPA5 HECW2 THEMIS SBNO2 ARHGAP35 ADGB CLIP1 CLTC CUL7 BIVM-ERCC5 STAC3 CROCC2 NISCH KIAA0586 PPL WDR7 SLC4A1AP CDCA8 MTUS2 PRAG1 CFAP70 NPM1 ATP10A PRDM15 CEP170 ARAP3 SKIC3 EID1 MRC2 MRS2 RAPGEF2 EHMT2 CLTCL1 PTPRG SPHKAP LAMC1 ARHGEF11 TNR CHIC1 TDRD9 A2M SNAPC4 UACA EIF2AK4 KDM5D TRIM41 ATP7A CHMP7 EHBP1L1 ARHGAP5 POLA1 CLASP1 TEX14 IGF1R SUPT5H ABCC1 ZFYVE16 TSPOAP1 STK26 BCAN KDM2A CDC42BPA GLI2 ASXL1 WDR62 FYCO1 PKD2 QRICH2 CHIC2 DIP2C CFTR NPAT ASXL2 MPHOSPH9 PPARGC1B SCRIB BLTP3A TIAM1 EIF3A RANGAP1 GRIN2B DNAJC5B TNIK KIF21B PPRC1 ARHGAP23 SMARCA2 NBPF1 ERCC6 LMTK2 ANKRD30A EFCAB5 RNF17 GCC2 SIN3A PRX SAFB2 EVC2 CSRNP3 LRRC9 SYNJ2 RAPGEF3 DENND4B IDI1 CEP170B HFM1 NOS1 DDX10 ATAD2B ABCA10 SETD1B CCDC18 CYB5R5 CDK13 KTN1 SUPT6H CCDC180 EIF4G1 SYCP2 MYOM1 HNRNPUL2 TIMELESS PTPRT CEP152

Column: mmc4.xlsx-MINCR-Prediction_catRAPID
Caption: Supplementary data 4
Genes (492): RBM33 TMEM131L PPP4R3C RANGAP1 LAMC3 ADAMTS12 TOPBP1 PPL ZNF644 NCAPD3 UGGT1 MSH5 VGF PTPN23 PLA2R1 POLA1 TOM1 PLB1 UACA ZNF335 C3 MAGI3 MTUS2 FAM135A MBD5 LMTK2 TRO SENP3 RAD54L2 TXNDC2 KIF14 ZNF326 TRIM41 CCDC18 HECW1 FBXO41 SMARCA4 LRPPRC PLCH2 SUPT5H MSH6 ATP7A ALK ABCC8 CUX1 DISP3 EFCAB5 HECW2 ANKRD50 MED1 KIF3B NUP155 MPHOSPH9 NCKAP5L SHOC1 ARHGAP31 TSPOAP1 CFDP1 BIVM-ERCC5 CNTLN SLAIN2 CUL7 BRINP3 NCOA3 PHF23 WRN AGL KDM6B CFTR KANK4 SCAPER ILDR2 CDK13 CAMSAP2 APLP2 ASXL1 CARMIL1 CEP170B ABCF1 DNMT1 NACAD BTBD8 ATP1B4 BLTP3B NPAT PIK3R4 KIF27 ARHGAP35 IFT172 PRDM15 ARHGAP23 SAMD9L CUX2 PREX1 INO80 EEA1 PABPN1 ARHGEF40 CADPS2 CC2D2A NISCH ARAP1 CFAP70 RIMBP3B STRC RNF39 CEBPA TOP2B NPM1 LTK PRDM2 SYNJ1 SYCP2 MROH1 CEP162 PTPRK SETD5 ZNF142 IDI1 ACIN1 UNC13A MYO3A ANKRD30A SNAPC4 ASXL2 NRXN1 TSPY10 SPHKAP SCAF11 CEMIP2 KDM5C MYO5B ABCA10 RAPGEF3 CEP152 KANK1 FGD5 EID1 XRN1 ERCC6L2 DCAF1 PLPPR3 OSCAR UGGT2 MAGI2 CERK ABCA9 ROBO1 ADAMTS13 ABCA5 ADGRL3 C14orf93 DIP2C TRH UNC13B HMGXB3 DCAF8L2 LRRC9 CDC42BPB PPRC1 IQGAP3 TCOF1 MRC2 RICTOR URB2 ARID4B CCDC88B WDR62 CDK11A FHAD1 RIMS1 TUT7 ERICH3 SKIC3 EFCAB6 PPP1R15A ADGRB3 IQSEC2 PIK3C2G TRAPPC8 BCORL1 PTPRM PTPRT PIAS4 KCNA6 ARHGAP5 GRWD1 KDM5B ABCA6 PRAG1 ERCC6 ATP10A HFM1 FGD6 RERE NKTR FRMPD1 VWDE COL17A1 SLC26A8 ABCC11 TMEM132E MIA2 ADGRF5 FAM9A SIGLEC1 DIP2A ABCA8 MYO5C LMTK3 DCAF8L1 CFAP65 GGT6 DENND4B DIPK1C SPAG9 A2ML1 RIMS2 ABCC10 TECPR2 CPS1 TARBP1 NCOA1 EIF4G3 CHD2 CFAP43 ERBIN BAZ1B SMARCA2 ZNF777 GRIN2B SETD1B HSPA2 KIF21A GOLGA3 DEPDC5 CLIP1 BICRA PTCH1 ARHGEF5 CASKIN1 ADGB FBLN2 PROSER2 ANKLE2 DNAJC5 ZFYVE9 DNMBP CACNB1 ATP10B ADGRL2 ATF3 UBAP1L ABCC2 NUP160 TMEM94 ADCY10 PKD2 GAPVD1 TRPM2 PDS5B KATNIP FMN1 SHANK2 MAPKBP1 CEP170 ROBO2 EIF2AK4 MYT1L FHOD3 HNRNPUL2 RUSC2 PLEKHG1 ILDR1 PTPRU SHROOM4 CLTC MADD PREX2 FAM50A WDR97 KDM5D RSPH4A CD109 TOP2A ZC3H13 SUPT6H MLEC POTED EHMT2 RAB3GAP2 TBX22 CLTCL1 KIF13A KIF21B CHIC2 RIMBP3 DROSHA NCBP3 MROH2B ZMYM3 TNR CTTNBP2 RB1CC1 TDRD9 CHIC1 HSPA1L NPHP4 MYOM2 PTPRG PRX SETBP1 FYCO1 ITGAE MAPK8IP2 CSRNP3 TET3 TRIM52 SCAF1 CCDC141 FAM135B DAPK1 AKNA WIZ PRG4 CCNB3 DHX29 POGZ RPGRIP1L SHROOM2 CDC42BPA NAIP SCRIB ZMYM4 C1QBP BAZ1A RIMBP3C MLH3 EHBP1L1 EIF4G1 PBRM1 DMRT2 IQGAP2 SYNJ2 PCF11 CLASP1 RNF216 DIP2B SPATA31D1 SLC52A1 CEP164 MAGI1 AMOTL2 UBR1 CROCC2 GRIN2A CNKSR2 ESF1 CCDC180 PHLDB1 AEBP2 DUOX2 STAG3 DNAJC5B PLEKHH2 CFAP74 GEMIN5 MTCL2 LRRC7 JPH4 AQR NRXN3 ARHGEF11 HRC ABCC5 GCC2 MAP3K1 ADAMTSL3 KDM5A PLXNC1 LRRIQ1 STK26 IGF1R BLTP3A CADPS ARID3C GPATCH8 FOXD1 MET MAP3K4 VPS8 ATAD2B ARHGEF12 P3H3 SLIT1 PPP6R1 ADRA2B NEO1 KCNH8 FBXO31 TSPY4 NWD1 PLEKHD1 UBTF WDR7 IQGAP1 NES NCOA2 ROCK1 DISP1 ARAP3 ABCC1 MYOM3 ABCC9 RAPGEF6 MROH2A NUP153 DRC8 TTBK1 KIAA0586 NEXMIF DCC RAPGEF2 HOXD11 ANKRD30B AFAP1 EPRS1 PEG3 SLC4A1AP KIDINS220 SAMD9 MAST1 CHMP7 XIRP1 POLR1A TEX14 ABCC3 ARMH4 TNIK ADGRL1 CHGA LTBP4 PIP4K2B ZNF518A NEURL4 SYNM IFT140 CCDC144A ZFYVE16 NUTM2D NOS1 CECR2 ITSN2 RNF17 TIAM1 RPRD2 FANCD2 HDGF ZNF608 A2M KIF15 NPM3 MST1R KIF1B PZP RGL3 KCNA4 KDM4F CAMSAP1 NLRP1 HNRNPM THOC2 RRBP1 GLI2 TUT4 SETD1A WASHC2C C19orf44 THEMIS CARMIL2 PIK3C2B BCAN RSF1 CYB5R5 FANCA CHD1 PPARGC1B MYO15B SPATA31E1 MED14 SIPA1L2 YEATS2

Column: mmc4.xlsx-FP700111_1-Prediction_catRAPID
Caption: Supplementary data 4
Genes (491): TCERG1 DISP3 ANKRD30A DNMBP FGD6 SYCP2 VPS8 FGD1 RBM19 TOPBP1 FHAD1 CHMP7 MPHOSPH9 ERBIN ERCC6 MIER1 RIMBP3C ATP10B SLC4A3 KATNIP CLIP1 FAM50A ARAP3 CFAP70 SUPT5H DEPDC5 CCDC184 EIF5B CCDC18 ARHGAP35 GAPVD1 RRBP1 MAGI2 ADGRF5 FBXO31 TESK2 KDM6B KIF14 FOXD1 CFTR EIF2AK4 GCC2 IRX6 MAGI1 KDM5D ST20-MTHFS TRH PTPRG CECR2 CDC42BPA HIRIP3 RAB3GAP2 ABCA6 RBM10 ANKRD50 WIZ CCDC144A ABCA10 AFAP1 PNN ARHGEF12 CCDC180 UBE2Q2 NCOA2 FYCO1 KIDINS220 CARMIL2 HECW2 KIF21A ABCA9 TUT7 SMARCA2 CDC42BPB PCF11 ASXL2 CEP162 PRKCSH NBPF8 ATP1B4 HNRNPUL2 NEFL SCAND3 UGGT2 RSPH6A CFAP43 RGL3 CDK11A PRX WASHC2C FGD5 ERBB4 BLTP3A SMG6 PZP UNC13A SNAPC4 PLXNC1 MTUS2 JPH4 COL17A1 NCOA1 RAPGEF6 CEP152 ABCC2 FRAT2 POLR3GL C8orf34 ABCA5 ZBTB47 PTPN23 CLTCL1 TRO NEO1 SIGLEC1 DDRGK1 DUOX2 NEFM MROH2B ATP10A DRC8 PTPRT CPAP CFAP74 KANK4 ZFTA NES FBLN2 DCAF1 SHROOM2 TARBP1 PKD2 MAPKBP1 TDRD9 ARHGEF40 RIMBP3B TONSL EIF4G3 EPRS1 MYT1 MS4A1 WDR62 ITGAE RNF123 ZMYM4 SHOC1 HSPA5 APLP2 INO80 DAPK1 NBR1 CLSPN ERICH3 EFCAB5 DISP1 DROSHA PPARGC1B SMARCA4 PDIA4 SCAPER DHX57 RB1CC1 ATAD2B PDE4A ZEB1 KIF15 FKBP8 NACAD TUT4 NFKBIB CARD11 CUL7 KDM5C TRIM26 CALD1 DIPK1C EFCAB6 TIMELESS NISCH GOLGA3 NUP155 EXOC6 CAMSAP1 SCAF1 UACA RSPH4A HSP90AA1 ZBTB4 IFT140 SYNJ1 TCOF1 MSH5 CFAP65 FAM9A NUP153 CUX1 CCER1 SENP3 NPAT HNRNPU UTP25 IDI1 DNMT1 MADD ABCA8 ZMYND15 SLC24A1 FANCI SCRIB PDE4C ADGB KDM5B MAST1 WASHC2A MIA2 MROH2A WDR97 AEBP2 LRRC9 CROCC2 IQGAP3 SPHKAP CHD1 GTF3C3 GRWD1 KIF27 TTBK1 DIP2B TSPOAP1 GPRASP1 ROCK1 KANK1 NUP160 CCDC141 WDR7 ZNF608 RGS3 CSRNP3 KIF13A SUPT16H VWDE ARID4B TET3 PAK3 PELP1 YTHDC1 FSD2 PTPRK MLEC LAS1L TNIK ERCC6L2 RRAGD PPP4R2 USP47 SIN3A GEMIN5 CARMIL1 SKIC3 BTBD8 ARHGEF11 NEUROD1 PDS5B DDX10 IL27 CCER2 MRS2 PEG3 ARHGAP5 BCL11A IQGAP2 KIF1B IPO9 CD109 TMEM132E DNAJC5B GLI2 HECW1 ABCC3 ARAP1 EEA1 PLEKHG5 TEX14 MLH3 DIP2C KDM2A CC2D2A CADPS SPATA31E1 POLR1A ARID3C GRIN2A DHX29 TRPM1 CLCN1 RTL5 ADGRL2 POGK RAPGEF3 CCDC136 GLIPR1L2 ERICH6 BICRA PLCH2 TSPY10 NPM2 FHOD3 XRCC6 KIF7 SKAP1 A2M BIVM-ERCC5 EIF4G2 URB2 SHANK2 P3H3 ADCY10 EIF4G1 KIF21B CFDP1 TPM2 FAM9B EHBP1L1 NAP1L5 ITSN2 SHROOM4 SETD5 MTCL2 PREX2 BCAN ANP32E CDK13 DAXX RANGAP1 ERICH6B DNAJC5 HNRNPM TOP2A DCAF11 POLA1 PLEKHD1 PRDM15 PDCL3 PLA2R1 ACIN1 MAP3K1 HFM1 PRAG1 CNGB1 HRC TRIM41 CEP164 IGF1R TOP2B FANCA RSF1 EHMT2 USP35 L1TD1 CHGA MAGI3 GSE1 PPP1R15A RNF17 CHIC1 ZNF644 CASKIN1 MYT1L ADGRL1 LRRIQ1 CYB5R5 MYO5C NUTM2D ZNF777 KIAA0586 PBRM1 RALGAPB RAPGEF2 FAM135A ZFYVE16 RTN4 BCORL1 SAMD9 CHIC2 ABCC1 PRDM2 PLEKHH2 PABPN1 BLTP3B ATP7A B4GALNT3 FAM43A PKNOX2 TRPM2 GPATCH8 TRAPPC8 DEK ZNF518A BRPF3 SLC4A1AP CCDC7 PCGF6 UGGT1 ZNF316 TSHZ2 CUX2 CEP170 LMTK2 MYO15B LAMC3 MAP3K4 ANP32A NBPF1 TRIM52 CCNB3 CNTLN CLASP1 RUSC2 SALL2 HMGXB3 WRN TIAM1 ARHGEF5 NPM1 TSPY4 BACH2 OSCAR NOS1 PRG4 MROH1 KCNH8 UNC13B ADAMTS12 ZNF326 BAZ1A ANO8 SUPT6H AAMP MYOM3 AKNA PHLDB1 RPRD2 YEATS2 MBD5 FMN1 KIF3B RAD54L2 CENPB FRMPD1 PRDM4 CTTNBP2 ABCC10 THOC2 BCL11B PPM1G VSIG10 PRKRIP1 PANK2 ARX SAMD9L SPAG9 BAZ1B ROCK2 RICTOR ABCC9 NCAPD3 SYNJ2 CAMSAP2 RRP9 DCAF8L2 POGZ AQR DENND4B PPRC1 ABCC5 ABCC8 RRP1 GRIN2B MRC2 NUDC FANCD2 PODXL2 CCDC88B ANKRD30B NOP58 FRAT1 PLB1 L3MBTL2 NAIP GGT6 UBTF RIMBP3

Column: mmc4.xlsx-AC010967_2-Prediction_catRAPID
Caption: Supplementary data 4
Genes (485): CCDC102A CFAP44 MFRP HPS5 ZNF692 TRIM35 LSM11 C1QBP FAM161A POTEH RNF223 FECH TPRN SLC4A2 SMYD5 UPF1 PRR29 NUTM1 PLEKHG5 GUCA2A SNPH TIE1 DAXX SOWAHB AMHR2 PKD2 PPEF1 PRR14 SPINK5 IRX2 ZBED2 ADRA2B KDM4A VSIG10 NUDT7 ZNF467 MDM2 GPR37 HOXB3 KLHL34 PDE4A NPDC1 OTUD5 ZPR1 SALL2 OAT CERK SLAIN1 TAOK2 RNF216 PCDHGC3 IL21 GASK1A GCGR ECM2 CIZ1 TTC13 CLCN1 METTL3 RGL2 MAP3K13 PBX2 PTPN5 NCKAP5L TRPC6 CHRDL2 ANKK1 DCAF8L2 PHF12 RBM42 IFNLR1 LRCH3 SPRYD3 FCHSD2 RBM27 KRTAP3-3 PADI6 PUS10 SEMA3E LARP6 TTLL13 TRIM66 PPP1R18 PROM2 KCNK17 PCDH10 NUTM2F SLC4A1AP PIP4P2 ZFP91 DNAJC5B GGCX PPP1R3G RNF166 ZNF516 RELCH PDIA6 ANKRD13D FBXW7 SAMD1 HOXD11 BOLA1 GABBR2 PLA2G2E KDM4F PNMA3 EYA1 POTEG LMOD2 SPDYE2B PHOX2B GRXCR2 FXR2 GRWD1 PXYLP1 AXIN2 LHX6 CFAP20DC DCAF8 ZNF219 SPOCK2 ATP6V1A C2orf72 ARHGEF1 LAPTM4A LHX8 WBP1L HDGF MNX1 SLC24A3 PAXIP1 SENP3 MAMSTR SPDYE2 VARS2 BEGAIN PPP1R15B GNPAT TRIM41 SLC24A1 BMP2K NDUFV2 ZNF579 IFNL1 MYT1L MSH5 AEBP2 CAMK2B RNF25 GTPBP6 FAM163A CD44 SLC6A16 GALR2 REM2 HOXA2 CHRM1 ZNF454 POLA2 SCUBE2 EMILIN3 PPP4R3C SGIP1 GPCPD1 GPHN GPBP1L1 MKRN3 CDCA7L PRDM9 NR1I2 SP7 BCL11B CABP2 PARP9 ZMYND10 HS6ST3 REPIN1 HS3ST6 DSG2 FOSB SPIRE2 ZRANB1 USP46 S1PR4 VASP LCE2D PPP4C HIC1 PRSS12 ERBB3 SOX12 RNF19B ACTN4 SLC10A3 AK7 CDHR5 FBLN2 GSE1 GIGYF2 STK24 ZNF687 ZSWIM6 ADH1B PLCG2 P3H3 CHIC1 RBM46 PLCD3 PTGER2 NBPF26 NBR1 ADGRD1 HOXB1 MMRN1 RPL17-C18orf32 EPAS1 CLEC11A TMEM92 TLL1 THAP11 AMER1 RGS20 OSCAR PABPN1 OSBP MAPK8IP2 TSLIG3C TESPA1 KRTAP3-2 EIF4ENIF1 ZBTB47 DOK7 NUBP1 ZNF316 EN1 ARHGAP33 MS4A4A NECTIN2 KCTD12 E2F4 PPP1R37 CAPN15 IRX5 NPM1 ARIH1 MINK1 WNT2B PHF14 TSR1 EHMT2 SLC27A5 GRIPAP1 FAM217B GOLGA2 ONECUT3 EVI5 CNKSR2 PSEN2 SPSB2 CCDC61 SWT1 RNF40 COL9A1 LAPTM4B NKX1-1 TRIM6-TRIM34 IFFO2 KRI1 CACNB1 FKBP8 TJAP1 DMRTA1 PCDHB8 HAP1 OXER1 PLCB2 CADPS2 SLC39A7 MAP3K7 PCDHB13 RSPH4A SCAF1 DMRT2 ARSI POTED TRAF7 HCST VGF FHIP1B ZNF710 MS4A1 ZBTB22 PSEN1 SLF2 KDM2A STAC3 SPATA31F3 IER5L C6orf132 METRN SLC34A2 PYGB MORN1 CLCN6 DHX30 PACS2 RTN4 RIOK3 RBM26 SSUH2 HNRNPUL2 POTEE DNAJC5 FUT2 RASEF ZC3H15 TTLL12 VPS9D1 HLA-C SPDYE16 PTPRE PCDHGA10 DNAJB2 SYMPK PCDHGA4 CSRNP3 TRH PRKAR2A FBXO22 CREBZF DSG3 FMNL1 DPYSL4 MAP2K5 MEIOSIN KCNV2 PDAP1 GPIHBP1 ILDR1 RABGEF1 CHADL PITPNM1 RNF39 MTR MICALL2 PDE4D ITGBL1 POTEB2 C7 SLC4A5 BCAN FARP1 ST18 NPM3 POTEB3 MYCN WDR70 RCCD1 PHF23 ATF5 COPS2 SEC24B AKT1S1 KCNA4 PAK3 MLLT3 EMID1 DCBLD2 ZFR TMC2 BRICD5 ASTL STAG3 TSHZ2 PTGDR ZBTB4 IRF6 SPDYE4 TMUB1 DDX27 CFH STK25 GPR153 PIAS4 SEPTIN9 PSD APLP2 INKA1 TBC1D12 NCBP3 OCEL1 TSKS FOXK1 BLOC1S3 KIF3C SULF1 PPP6R1 NKX2-3 MRPL50 TSR3 TBC1D2 CRISPLD2 PELP1 KHSRP PRIM1 DPY19L2 NBPF3 DCAF8L1 C19orf67 ZDHHC16 CHGA NYAP1 CDKN2AIP BBX MS4A3 PPP4R3B C3orf80 EIF2AK3 TMEM106C ADAM33 HR FOXD4L1 NLRP6 CDAN1 HAX1 KIF12 POTEI RBM33 BCL2L12 L3MBTL3 ANO8 TYW1B ADGRG1 MAP3K9 ZBTB12 ATMIN KMT5B SSTR3 PCDHB3 POTEB ATN1 APLP1 TMEM121B FBXO3 RDH13 BCAM POTEJ PLSCR2 SCUBE3 KCNC4 NLRP7 NUDT18 EFCAB3 THSD4 SLC75A1 CD46 BCLAF1 TATDN2 JPH4 COLQ PLPP6 PROX2 TMEM134 MARVELD3 EMP3 POTEF ABCB7 RIMBP2 FOXD1 MIER1 TK2 PTCD2 SAMD7 PLPPR3 SLC4A3 SPDYE6 TSPYL2 TULP1 PHF8 SPDYE1 POTEM KCNH8 SPNS2 EVX2 PDCD7
